Paper: PMC3809127
Gene lists read by software from the paper's tables and supplementary files (Rummagene). Names were converted to human gene symbols, whatever the organism studied; row order is not kept.

Column: v1.xml-Table_1-Gene
Genes (7): TRPC4, STIM1, STIM2, TRPC3, TRPC1, TRPV6, GAPDH
